Gene lists read by software from the paper's tables and supplementary files (Rummagene). Names were converted to human gene symbols, whatever the organism studied; row order is not kept.

Genes (11): AKT1 BRD4 CD4 CTR9 FERMT1 GAB1 GATA3 MAP2K1 STAT3 TNFAIP3 TP53INP1
Column: 41392_2023_Article_1655.nxml--Expression_status

Paper: PMC10679229
